Gene lists read by software from the paper's tables and supplementary files (Rummagene). Names were converted to human gene symbols, whatever the organism studied; row order is not kept.

Genes (5): C2, C3, C6, C5, C4A
Column: 12985_2024_Article_2533.nxml-Table_3-Unnamed_5

Paper: PMC11515359
